Source: Rummagene, which extracts columns of genes from supplementary tables. Genes are given as human symbols even where the study used another organism, and not in the table's order.

Genes (5): CCR10, CCR4, JAK3, MKI67, STAT1
Column: NIHMS1546021-supplement-SourceData_ExtDat_Fig2.xlsx-ED_Fig_2d-Unnamed_2

Paper: PMC7105105 (part 4 of 4)
